Paper: PMC11620035
Source: Rummagene, which extracts columns of genes from supplementary tables. Genes are given as human symbols even where the study used another organism, and not in the table's order.

Column: main.nxml-Table_1-Gene; mmc1.xlsx-Solved_patients-Gene
Genes (18): CHD7, COL9A2, DIAPH3, LHFPL5, LOXHD1, MITF, MSRB3, MYO15A, MYO6, MYO7A, OTOF, PAX3, SLC26A4, TMPRSS3, TRIOBP, USH1C, USH2A, WHRN

Column: mmc1.xlsx-Uncertain_patients-Gene
Genes (9): CDH23, COL9A2, GJB2, MYO15A, MYO7A, SLC26A4, SLC4A11, TRIOBP, USH1C

Column: mmc1.xlsx-Unsolved_patients-Gene
Genes (64): ADGRV1, ANKRD11, C10orf105, CACNA1D, CDH23, CHD7, CIB2, COCH, COL11A1, COL11A2, COL2A1, COL4A3, COL4A4, COL4A5, COL9A1, CRYM, DIABLO, DIAPH1, DIAPH3, DSPP, EDNRB, EYA1, FGFR2, FGFR3, GJB2, GJB3, GLI3, GRXCR1, KCNQ1, KCNQ4, LOXHD1, LRP2, MARVELD2, MITF, MYH14, MYH9, MYO15A, MYO6, MYO7A, OPA1, OTOA, OTOF, PAX3, PCDH15, PTPRQ, RDX, SEMA3E, SERPINB6, SIX5, SLC17A8, SLC26A4, SLC4A11, SMAD4, SOX10, STRC, TCOF1, TECTA, TMC1, TMPRSS3, TPRN, TRIOBP, USH1C, USH2A, WFS1
